Paper: PMC3634502
Gene lists read by software from the paper's tables and supplementary files (Rummagene). Names were converted to human gene symbols, whatever the organism studied; row order is not kept.

Column: ijms-14-05633.pdf-0-Unnamed_0
Genes (26): FAM78A INSIG1 LDB2 ZNF91 ABI3 MGAT4A CRACDL MKNK2 CLDN5 ZNF83 ADAM15 TLL1 ARHGAP27 APH1B ADGRG1 ZNF84 SOCS3 PFKL ITGA6 GLE1 ZDHHC16 SOX18 ADAMTS18 KCNK6 DLL4 RGS19

Column: ijms-14-05633.pdf-0-ZBED4
Genes (26): PANK3 ZDHHC16 TPM4 PALLD PDGFB TNFSF15 MTF1 PDCD1LG2 MBOAT7 CALD1 STK38L NEXN BCL11A NRXN3 SLC7A2 PSMC3IP FNIP2 PWWP2A C4orf46 ZNF17 HNMT CNN2 GBP1 CASP7 PLA2G12A ZNF565

Column: ijms-14-05633.pdf-0-C14orf129
Genes (29): TEK IL13RA1 TRO KLHL15 SEC14L2 ZSCAN31 ADGRG6 TPR SLC7A6 ULBP2 MYLK ZDHHC23 KRT80 TINF2 SCAMP1 RAET1L ZCCHC2 EVI5 MSMP FST DSEL RPS6KL1 KRT15 NFYA PLCD4 NUP50 NUDCD1 MYO5B USP48

Column: ijms-14-05633.pdf-1-APH1B
Genes (39): TSHZ1 KANK3 TMSB15A PPM1B ARHGAP21 AUH EXTL2 CD59 PLEKHG1 ZNF468 CCDC159 DKK1 THBD ZNF180 ATP5ME ZNF616 ADAMTS18 CLCN5 SERINC1 PHF3 EIF4EBP2 PRNP FBXO32 ALOX5AP LAMTOR3 TP53I11 SEMA3F SELENOT ACP6 ZNF761 MGAT4A OGFR LURAP1L IL11RA ZNF595 ADAM15 BET1 GAP43 KIF9

Column: ijms-14-05633.pdf-1-MYH9
Genes (33): TPM4 ZNF253 SDC4 WDR1 DIDO1 TPM2 DDHD1 FRMD6 CNN2 MSRB3 ETAA1 CASP7 CLEC14A NEXN ZSCAN29 ZNF317 JRKL CCDC190 KDM2B CYRIA LDB1 VASP LONP2 PWWP2A JAG1 ZDHHC16 CALD1 FILIP1L MESD CDK14 SLC30A6 DIP2C ARHGAP24

Column: ijms-14-05633.pdf-1-SCAMP1
Genes (36): PSTK KLRG1 SEPSECS DIP2A ANKFY1 OPA3 TMEM184C DCAF6 TCAIM ZMAT2 SMC2 TBL1X MAP3K7 GNG12 ARSK HERPUD2 RRM2B GTF3C3 LARS1 WSB2 LRRC58 EEF1AKMT3 RBMS2 TMEM68 VIRMA IP6K2 ARMC8 ANKIB1 LARP4B TMCC1 PLAGL1 TMBIM6 ULBP2 HOXA2 MFSD6 DCBLD2

Column: ijms-14-05633.pdf-2-ENAH
Genes (35): TLR4 TPM1 SLC35D1 EIF4EBP2 CNPY3 CYB5R4 CPA4 SIRT1 RTTN FAT1 SEMA3D SCML1 LIPG MGARP TMEM64 PRNP BRMS1L MARS2 EXTL2 ZNF365 TSN CDC37L1 ENC1 MRPL35 MFSD2A THEM4 CCDC190 TCIM CNN3 ITGAV PHC1 AFG2A MRPL38 GTF3C4 HDDC2

Column: ijms-14-05633.pdf-2-GBP1
Genes (40): NEXN NSUN4 UBL3 BACE1 TFRC MSRB3 CFAP74 RRAGC CCDC107 TBC1D14 TMED10 CMTM3 KIF3B TGFBR3 MIEF1 GCC2 CNN2 POGK FSTL1 MMGT1 FCHSD2 MYL9 PUDP PALLD MUS81 SETD6 TNPO1 WDFY4 FIG4 TCIM MRRF GLUD1 IGFBP7 TMBIM6 ESYT1 ZNF93 DAG1 KDM1B RBM25 HIPK2

Column: ijms-14-05633.pdf-2-SUB1
Genes (37): FBXO17 PWP1 CHST2 ABITRAM FADS1 DENND6A CKS1B DNAJC10 FTL LOX NOLC1 TFRC CENPQ GGT5 SSR1 NFATC1 YWHAZ ZC3HAV1L TMED5 EFCAB14 UBE2H CMTM3 ULBP2 WDR35 DAG1 PUDP MED11 IGF2BP3 ANKRD46 SLC11A2 HPSE VWCE RRAGC TMED10 PCNP DCAF6 VAMP7

Column: ijms-14-05633.pdf-3-TFDP2
Genes (27): G3BP2 FAM13A VOPP1 ITGAV SIK1 MT1E ZCCHC3 QTMAN CORO1C GFPT1 ZDHHC18 ANXA6 RAB23 ZW10 TMEM216 MAPRE1 C12orf75 ACBD5 LDLR MSRB3 KLF7 RAMAC WBP4 JAG1 MPZL2 GLIPR2 CASP7

Column: ijms-14-05633.pdf-3-DNAJC10
Genes (29): HPSE RAB8B MSANTD4 ARID3B SOS1 SIKE1 GRB14 SFT2D3 GET4 HLX C11orf58 DAPK1 NEDD4L RNF138 JADE2 TRPV4 SYT11 SLC6A6 SNTB2 PEX7 ZNF706 SUB1 TMCC1 PCDH12 FCHO2 HOXB5 PNPO SGCB KATNAL1

Column: ijms-14-05633.pdf-3-CHST2
Genes (16): ZNF267 HABP4 STX12 BCL7B ZNF721 CDK14 TRPV4 BICD2 ZNF641 OGFR GANAB KDM2B SLC33A1 FUT4 MAPK13 TPM4

Column: ijms-14-05633.nxml--Unnamed_2
Caption: level of 340 genes, with 152 being upregulated and 188 downregulated (Figure 3A and **Table 1**)  List of differentially expressed genes after Sirt1 or Sirt2 gene silencing (read the entire table column-wise)INSIG1GPR56RGS19SOCS3ADAM15ARHGAP27SOX18ZNF84LDB2ZDHHC16C2orf55ZNF83ODZ3ABI3ADAMTS18PFKLZNF91CLDN5GLE1ITGA6KCNK6TLL1FAM78AMKNK2MGAT4ADLL4APH1BZBED4MTF1CALD1FNIP2CNN2HNMTGBP1NEXNZNF565PANK3TPM4PWWP2ACASP7PLA2G12ANRXN3C4orf46STK38LMBOAT7PDGFBBCL11ASLC7A2PALLDZNF17PSMC3IPPDCD1LG2TNFSF15C14orf129SLC7A6KLHL15ZDHHC23NFYAUSP48MYO5BRAET1LULBP2EVI5ZNF323MYLKTEKTPRNUP50IL13RA1TROKRT15MSMPKRT80TINF2GPR126ZCCHC2RPS6KL1SEC14L2PLCD4DSELNUDCD1FSTSCAMP1AZI1PHF3CCDC159KIF9TP53I11SEMA3FAUHZNF180ZNF616ZNF595ARHGAP21PLEKHG1OGFRGAP43ZNF761THBDZNF468TSHZ1KANK3PRNPATP5ISELTEIF4EBP2CD59DKK1MAPKSP1CLCN5SERINC1FBXO32EXTL2ALOX5APPPM1BBET1TMSB15AC9orf150IL11RAACP6MYH9MESDC2FRMD6ZNF253TPM2MSRB3SLC30A6C1orf110DIP2CZSCAN29FAM49ACLEC14AETAA1VASPWDR1LOC220930DDHD1CDK14KDM2BLDB1ZNF317LOC643634ARHGAP24LONP2JRKLSDC4FILIP1LJAG1DIDO1ARMC8PSTKPLAGL1KLRG1LARSRRM2BOPA3SMC2HOXA2FAM119BGNG12ANKFY1KIAA1429DIP2ASEPSECSTMCC1ARSKTBL1XLRRC58IP6K2ZMAT2TMEM184CDCAF6GTF3C3ANKIB1MFSD6TMEM68DCBLD2C3orf23LARP4BWSB2TMBIM6HERPUD2MAP3K7RBMS2ENAHBRMS1LLOC221710CYB5R4SIRT1GTF3C4TMEM64TSNC4orf49CPA4MARS2SEMA3DZNF365SCML1SLC35D1TPM1CNPY3CNN3THEM4TLR4MRPL35MRPL38PHC1ENC1SPATA5LIPGITGAVHDDC2C17orf51MFSD2ARTTNFAT1C8orf4CDC37L1MYL9CCDC107MUS81C1orf222RBM25IGFBP7SETD6MRRFZNF93WDFY4FIG4TFRCTMED10DAG1FSTL1TBC1D14CMTM3GLUD1ESYT1BACE1TNPO1KIF3BB3GNT1FCHSD2UBL3NSUN4POGKTGFBR3MMGT1GCC2RRAGCHIPK2HDHD1ASMCR7LKDM1BSUB1CKS1BFBXO17FADS1PCNPYWHAZGGT5NFATC1IGF2BP3VWCEC9orf6TMED5WDR35SSR1FTLVAMP7ANKRD46KIAA0494CENPQFAM116ADNAJC10HPSELOXUBE2HLOC400590PWP1ZC3HAV1LSLC11A2NOLC1MED11CHST2TFDP2FAM103A1GTDC1FAM13AKLF7MAPRE1VOPP1ANXA6ZCCHC3MT1EG3BP2SIK1CORO1CZDHHC18TMEM216MPZL2LDLRGLIPR2GFPT1RAB23LOC440354ZW10ACBD5C12orf75WBP4SNTB2DAPK1SFT2D3PHF15SYT11RAB8BSOS1ZNF706KATNAL1GET4SLC6A6HLXKIAA1826PEX7PNPONEDD4LPCDH12ARID3BTRPV4HOXB5SGCBRNF138GRB14C11orf58SIKE1FCHO2STX12HABP4ZNF721ZNF267FUT4BICD2BCL7BGANABSLC33A1LOC644538MAPK13ZNF641
Genes (337): TINF2 PSMC3IP ITGA6 LAMTOR3 FRMD6 HLX MRRF PPM1B FADS1 TMSB15A MSANTD4 ATP5ME KATNAL1 UBE2H BRMS1L THEM4 ZNF93 CMTM3 FUT4 ACP6 LRRC58 CD59 MAPK13 ENC1 MUS81 PRNP USP48 DENND6A KLF7 KLRG1 ENAH NSUN4 ZNF641 RRAGC PSTK ARSK MGAT4A AUH KCNK6 KIF9 PCNP MRPL35 CNN2 LIPG TPM4 SLC30A6 RBMS2 MYLK ZNF91 ZSCAN31 FST TSN NUP50 DSEL SNTB2 SOS1 ZNF253 SYT11 IGFBP7 JRKL ZNF721 DNAJC10 MGARP TFDP2 SELENOT FNIP2 EVI5 HERPUD2 CDC37L1 RNF138 SIK1 GTF3C4 SMC2 SEMA3F WSB2 SLC33A1 CNPY3 CLDN5 TLR4 GCC2 CCDC159 BET1 SERINC1 SEMA3D QTMAN CPA4 IL13RA1 FILIP1L LDB2 DKK1 MPZL2 PCDH12 PFKL PDCD1LG2 ZNF706 TMBIM6 STX12 ULBP2 MARS2 CFAP74 WBP4 WDFY4 ZNF365 SDC4 ZNF180 GGT5 VASP GTF3C3 SLC11A2 FTL GBP1 ZCCHC3 SCML1 TBC1D14 MIEF1 RBM25 EXTL2 TEK MAPRE1 GRB14 NOLC1 CNN3 PDGFB VWCE CYB5R4 KDM2B CENPQ SLC7A6 GLE1 VAMP7 PLA2G12A PALLD RAB8B FCHSD2 MSMP NEXN SOX18 ZDHHC23 CASP7 MFSD6 NFYA MTF1 SFT2D3 TMEM64 OGFR ZNF17 KLHL15 TMEM68 BACE1 ARID3B TBL1X MSRB3 FBXO32 SGCB HNMT MESD LARS1 RGS19 CYRIA MFSD2A GLUD1 DCBLD2 IL11RA ZNF84 IP6K2 DAPK1 PWWP2A BCL11A CCDC190 ZNF616 NEDD4L ABI3 UBL3 GAP43 CALD1 ZC3HAV1L ZNF761 JAG1 KANK3 TMED10 ZDHHC16 CRACDL MYH9 TMCC1 CDK14 C12orf75 ZNF267 PLEKHG1 ADGRG1 GET4 DIP2A ADGRG6 ARHGAP21 LOX GFPT1 KRT80 MBOAT7 CLEC14A ESYT1 MAP3K7 LARP4B RAMAC ZMAT2 TNFSF15 RAET1L RAB23 STK38L MED11 DCAF6 MKNK2 ZNF317 ZNF83 HABP4 ANXA6 GANAB LDB1 TRPV4 ACBD5 FAT1 WDR1 EEF1AKMT3 HDDC2 VIRMA ZCCHC2 G3BP2 KRT15 GNG12 TSHZ1 PWP1 MRPL38 FSTL1 CORO1C SIRT1 ZDHHC18 ANKFY1 CKS1B FBXO17 APH1B DAG1 OPA3 SIKE1 SLC35D1 TP53I11 INSIG1 BICD2 ZBED4 ADAMTS18 ALOX5AP LURAP1L MYO5B THBD TMED5 ARHGAP27 IGF2BP3 SUB1 AFG2A EFCAB14 TMEM216 MYL9 FIG4 PHF3 MMGT1 LDLR ADAM15 ARMC8 PHC1 TCIM NUDCD1 SSR1 HOXB5 FAM78A NFATC1 SOCS3 ZSCAN29 TMEM184C EIF4EBP2 TNPO1 ZNF468 SEPSECS BCL7B PNPO PLCD4 TPM2 YWHAZ TLL1 ZW10 ZNF595 ABITRAM TPM1 SLC7A2 SLC6A6 TCAIM ITGAV POGK PUDP HPSE SCAMP1 CLCN5 RPS6KL1 DIDO1 TGFBR3 KDM1B MT1E DLL4 ZNF565 DDHD1 GSKIP DIP2C CCDC107 TFRC RTTN WDR35 C11orf58 HIPK2 SEC14L2 LONP2 PANK3 TRO RRM2B FCHO2 KIF3B VOPP1 ANKIB1 GLIPR2 PEX7 HOXA2 C4orf46 ANKRD46 PLAGL1 ETAA1 ARHGAP24 TPR CHST2 FAM13A JADE2 SETD6 NRXN3
